Paper: PMC6151886
Source: Rummagene, which extracts columns of genes from supplementary tables. Genes are given as human symbols even where the study used another organism, and not in the table's order.

Column: or-40-05-2659.nxml--RNA
Caption: 36 specific feature genes (e.g. TP53, MYC, CDKN1A, RBPMS and JUN) are shown in **Table II**  Gene list of 36 feature genes in the optimal gene set identified by support vector machine classifierGABREKLRF1SAT1SMARCD3PLS1EGR1SPC24HPUCHL1SOCS1DGCR6FZD6RAD18HBBSATB1FOXC1PITX1ANXA1
Genes (59): ACAP1, ADAMDEC1, AGAP2, ALDH1A2, BHLHA15, BNC2, CD8A, CFAP276, CLCN5, CLIC6, CLMB, CSPG5, CST6, DNAI4, DNAI7, DRC2, FA2H, FIGN, FOXA2, GAL3ST3, GEM, H2BC18, HOXA3, HOXA5, INHA, KCNH3, KRT16, LMO3, LMTK3, MACROD2, MAT1A, NALF2, NOTUM, NRL, OXGR1, PHF7, PHOSPHO1, PLCE1, PRG4, PRR22, RBM11, REM1, SACK1E, SHC2, SIGLEC14, SLAMF7, SORBS2, SP5, TBX3, TGFA, THBS4, TMEM190, TSHZ3, TTC36, VEPH1, ZNF521, ZNF569, ZNF597, ZNF883

Column: or-40-05-2659.nxml--Gene
Genes (18): ANGPTL4, APOA1, BAG2, BHLHE40, CDKN1A, CEP55, HBA1, HERC5, JUN, LIPH, MYC, PSEN2, RBPMS, RPS7, TIE1, TNNT1, TP53, VCAM1

Column: or-40-05-2659.nxml--Gene_1
Genes (18): ANXA1, DGCR6, EGR1, FOXC1, FZD6, GABRE, HBB, HP, KLRF1, PITX1, PLS1, RAD18, SAT1, SATB1, SMARCD3, SOCS1, SPC24, UCHL1
